Paper: PMC11199620
Source: Rummagene, which extracts columns of genes from supplementary tables. Genes are given as human symbols even where the study used another organism, and not in the table's order.

Column: 41598_2024_65409_MOESM2_ESM.xlsx-Sheet1-Unnamed_1
Genes (184): GLUD1, ATP5F1B, CYB5B, TMED2, HSD17B10, RPL11, RRBP1, SLC1A5, PNN, GALE, CYB5A, LMNA, GNB1, PRDX5, NDUFA5, INF2, SLC2A1, EPB41, SRSF3, ACLY, HNRNPL, DNAJA3, CTNND1, HNRNPF, HNRNPR, UHRF1, POLD1, TIMM13, NUP85, SRPK1, PKP3, PSPH, TAF10, TFAM, CUL4A, DDX46, ECHS1, RBM8A, HNRNPH2, PFN2, RRP12, ACTB, ATP1A1, G3BP1, ATOX1, CTSC, HNRNPA2B1, LMNB2, CAPN2, PCBD1, CTNNB1, PTCD3, VDAC1, NOP58, CCDC6, GTF3C1, INPP5K, RBM25, AIFM1, H1-5, TNS3, SF3B2, ETFB, GNS, AK3, PRDX3, SRSF9, CTSD, EBNA1BP2, PPP1R14B, NDUFS3, TRIM28, NOC4L, SAP18, RFC1, HNRNPU, TPP1, ACO2, RPL27, RBM4, HNRNPA3, TUFM, SQSTM1, UQCRH, HSPA9, SNRPA, LIMA1, IPO9, AHNAK, CYCS, KHSRP, MRPL12, UQCRC1, RBM14, PRPF6, GRB2, GCN1, COX6B1, PCBP1, SFXN1, HDGF, H1-2, TRA2B, LONP1, LAMTOR5, MDH2, ILF3, PLEC, ATP1B3, HNRNPH3, PYCR1, PGAM1, PLS3, MYO1B, EEA1, TPM4, TAF15, LAS1L, H1-0, GCSH, TSR1, PLIN2, HLA-A, MACROD1, TIMM10, NAV1, ETFA, DLD, ACOX1, ACTN4, TPR, SPTBN1, DHFR, PNP, XRCC5, SPTAN1, H3-7, ZNF207, PPT1, PRKAR2A, CTSB, CHCHD3, SURF4, CKAP5, SF3B1, ZCCHC8, SDHA, SF3A1, ARRB1, NUP155, ERH, HSPA14, APP, GLG1, GPKOW, KRT18, HSPBP1, ACTR3, HMGCS1, NOP10, YBX1, HP1BP3, DIAPH1, SNRNP40, GAA, CTSZ, TRAP1, DPEP1, NDUFA8, B2M, UCHL5, ATRX, ILF2, RRM1, WDR1, MCCC2, ACBD3, SEPTIN7, DCUN1D5, DSP, ACTR1A, UBE2G1, COPG2, PELP1
